Gene lists read by software from the paper's tables and supplementary files (Rummagene). Names were converted to human gene symbols, whatever the organism studied; row order is not kept.

Genes (268): FAM222A, CTSC, BCL6, STXBP5, PI4K2B, GAD1, PAX9, RBX1, LHFPL3, GRB10, ANAPC4, UBE2Q2, SEC11C, RTCA, PCTP, NLGN1, RCN1, RUNX1T1, CACNB2, DENND5B, RXFP2, TCF12, ZNF33B, TBX18, PPP1R1C, ARHGAP12, PDLIM5, TRAPPC9, TRPM7, JAK1, FRMD6, RASEF, JMJD1C, CIP2A, CDH5, ZFAND5, MSRB2, ART1, FYN, TBX5, TMSB4X, EPHA3, KALRN, KLHL29, FBXW7, PRPS1L1, IL20RB, PLEKHM3, PTGFR, MLH1, CHMP4B, GPC5, IL10, SLC44A5, CD55, NPSR1, GRIN2B, SLC25A37, ACOT11, GABRR3, BCAR3, PCGF5, SYNDIG1, GALNT13, CTSV, POLR1A, ADAMTS3, MYOF, ANKRD46, SPAG17, TRIO, LMF1, BEGAIN, CR2, PEMT, ADAMDEC1, STK39, ANXA8L1, GSG1, LRRC7, PNP, GALNT14, TAS1R2, CAPN13, THEMIS, LARS2, DNAH9, SLC39A14, SSBP2, STAC, KLHL25, AEBP2, PCBP3, SEPHS1, CDH20, NPR3, ABTB3, DTNB, MAP2K5, CYB5R4, ATXN7L1, WDR33, GTF2H2, CHSY3, SCGN, SLC28A3, GLT1D1, PENK, KCNU1, RALA, EPC1, ABCD2, SLC28A1, DTWD1, PTPRE, SLC43A1, ADAMTS18, ZMYND11, GABRB1, VAX2, ITPRID2, SPAM1, QKI, PELI1, ADGRL2, KIF5B, NTN4, ALPL, GALNTL6, ZZEF1, LIFR, SCNN1G, ZNF706, POU6F2, CDH2, GSG1L, TNC, RELN, SEC62, COX7B2, CA8, PLEKHA3, ALOX5AP, SMOC2, CEP162, IGSF3, PCMTD1, ASIC2, ALCAM, TTLL7, FUT9, FUT8, ANXA4, NKX3-1, AGMO, ADAMTS12, PID1, ZNF746, FGFRL1, NEGR1, PTPN12, BMPER, MINDY3, NSG2, JADE1, ADARB2, GOLPH3, RSRC1, NPVF, CFTR, ZEB1, MTSS1, PRKCH, BMP7, PKIA, MXD4, CD5L, GXYLT1, ZNF740, EMX2, PARP1, ASB13, ZNF438, SLCO3A1, CCDC54, HEBP1, DARS1, CDH13, KIF21A, DCUN1D4, IGSF11, FRZB, NAMPT, LRRFIP2, FAP, PPP1R21, TUSC3, FAT3, LRRN1, AGK, DIPK1A, MSI2, BTC, PCSK2, GNAO1, CBLB, CCSER1, DPYD, TMED3, AIMP1, STK3, WTIP, MMRN1, PDE1A, MTBP, IDO1, ME3, KMT2E, CXCL14, ANAPC13, PRLR, ASPH, ANXA13, CHCHD3, TGM3, FBXO25, ARHGAP25, GALNT17, BARHL2, SUGCT, PIGR, TAFA4, HLF, TANC2, RALYL, HMGCLL1, CYP2C19, SPTLC1, C4BPA, NR2C1, ERC2, SKAP2, FOXI1, NRXN1, KCNMA1, KLHL1, CLSTN2, RSPO2, SCNN1B, CNTNAP4, NSG1, KCNIP3, GIPC2, AZIN1, PROKR2, CDCA7L, PIWIL1, PRXL2C, SPOCK1, WRN, GUCY2C, IGF1R, NAA30, MEIS1, RAP2B, RNASET2, TMEM117, AACS
Column: Table_4.XLSX-Sheet1-Unnamed_5
Caption: located in the 50 kb regions upstream and downstream of the selected SNP sites (**Supplementary Table 1**)  Click here for additional data file

Paper: PMC7775540
